Gene lists read by software from the paper's tables and supplementary files (Rummagene). Names were converted to human gene symbols, whatever the organism studied; row order is not kept.

Genes (6): BDNF, ENO2, GFAP, MBP, NFASC, S100B
Column: v1.xml-Table_1-Biomarker

Paper: PMC9038667
